Gene lists read by software from the paper's tables and supplementary files (Rummagene). Names were converted to human gene symbols, whatever the organism studied; row order is not kept.

Genes (5): KRT1, KRT3, KRT4, KRT5, KRT7
Column: peerj-12-17367-s001.xlsx-Meiofauna_abundances-Site

Paper: PMC11636979
